Paper: PMC10700489
Gene lists read by software from the paper's tables and supplementary files (Rummagene). Names were converted to human gene symbols, whatever the organism studied; row order is not kept.

Column: 41467_2023_43881_MOESM4_ESM.xlsx-Figure_4_Table_S4-Unnamed_0
Caption: Source Data
Genes (39): CNTN2 HAX1 MUC1 KIF14 NUAK2 INTS7 XCL1 ATP8B2 ILF2 NBPF12 TPR NECTIN4 PSMB4 ABL2 S100A8 ENTREP3 PLEKHO1 ETV3 DUSP12 FDPS MDM4 KDM5B CKS1B INTS3 NTRK1 S100A7 S100A4 MLLT11 SETDB1 IL10 PBX1 RUMY1 BCL9 ATF3 RIT1 MCL1 IKBKE CHD1L ARHGEF2
